Paper: PMC11623948 (part 3 of 3)
Source: Rummagene, which extracts columns of genes from supplementary tables. Genes are given as human symbols even where the study used another organism, and not in the table's order.

Column: jciinsight-9-183516-s139.xlsx-Extended_Table_3-Unnamed_9
Genes (2442): RAMP1, NR4A3, KCNA6, SLC2A4, H3C6, NNMT, FAM13C, FGF16, DDX10, COL11A1, MROH7, CCDC152, CHST3, PPM1J, TTK, RTKN2, WDFY4, GRK3, LRP11, NPBWR1, CLDN23, CNOT6L, ERCC6, EBF4, ADAMTSL4, FREM3, EPB41L3, JPH2, ACTR3B, SPATA18, CSE1L, HELZ2, CEP55, CDC25A, IRF1, CPAMD8, SPON2, SEMA6B, GMNN, GALNT8, ZNF671, YPEL4, PTGIS, TMC6, ZSWIM8, MAMDC4, SCD5, TBC1D4, ZFP36L2, ZNF257, JUND, E2F5, HAPLN3, BCAT1, CKAP2L, DKK1, TRPS1, COMT, RNF19A, AGFG2, CEP128, OR2I1, PLPP4, CLEC7A, FAT4, LOC102724428, TBCEL-TECTA, NAA30, TXLNB, CASP1, CKS1B, SULT4A1, GABRB3, SIGLEC5, OSBPL6, ARID5B, POU4F1, C2CD4B, CBLN2, HMGB3, APOD, ADAMTS14, FBXO24, LRRC55, KSR2, PRC1, FN3K, MT1E, UVSSA, BMPR1A, LMBR1, SAPCD2, NGFR, PSMG3, KCNMA1, MTSS2, LY6E, ZC3H12C, KCNQ1, LSM5, FST, METTL15, PNPLA3, ABLIM1, ZNF606, TRIM16, CA2, KLF2, PODN, EPHX4, PTPRD, PWWP2B, NR4A2, FRMD8, RABGEF1, RAD51, NRROS, FAM111B, CERS4, RCN3, ADCY3, DOCK8, GNB5, KIAA1614, GINS4, HPDL, ACKR5, FOXS1, OCLN, PLAU, PLVAP, MRPL1, SPMIP4, GPIHBP1, KDM6B, ARRDC3, UBE2T, KIAA1549L, TBC1D17, YAE1, ZNF697, MYO5C, AP1G2, PPARG, PCDH12, DPF3, CLIP4, HLA-DPB1, TMC8, NDST3, HIF3A, NAGLU, CABYR, PDLIM5, NPIPB15, PLCB1, LSS, A4GALT, SCUBE1, ARHGEF7, TMEM121, CENPM, ARMCX1, LPCAT3, FN1, H2BC21, GPN3, SLC41A1, CENPV, LAPTM5, SIRT1, MTF1, C9orf72, SAMD12, COL23A1, CGN, RASSF9, SAMD11, CHST1, LYPD1, RIPOR2, CYP1B1, SAMD9L, BCL11A, ERVH48-1, STMN3, CDO1, PLXNB3, ARHGEF33, CCDC18, PELO, RPS29, CD320, SLC45A4, KIF20A, ZNF467, TTYH2, OIP5, CASZ1, FOSB, ZNF813, TSPYL2, RGS16, HYAL1, FBN2, ORC6, CHRNA5, LYVE1, ICA1L, IER3, STOX2, LTBP2, HLA-DMB, SLC35F1, FGF1, MARCHF4, FAM227A, CKAP2, KBTBD11, CCP110, PIM3, GATA3, MTBP, NRG1, DPEP2, FXYD5, B3GNT9, TIMP1, BCL2L1, NHS, RPL39, CTSL, QPRT, STC1, GUCY1B1, NCAPH, LPAR4, F8, KIFC1, CCNB1, RND1, GBP1, ANTXR1, MST1, ITM2A, EEF1E1, RASGRP2, CD69, XKR5, RECK, IRAK3, ZNF441, HOMER2, STC2, INHBB, LIN7B, MEF2D, HOPX, CPAP, HS3ST1, TMEM63B, EXT1, ZNF280B, CLDN12, SDCBP, ZIC3, POU6F2, PTPN18, TONSL, BCL11B, ACTG1, TGFA, TP53INP2, PIR, MTNAP1, LRRC24, ABCG2, SGO1, NRG3, NEDD9, SFMBT1, ENO2, CDKN1C, DACH1, POLQ, TAF6L, LRRC23, C20orf204, SMPDL3A, ME2, FRZB, FTL, NCAPD3, LZTS1, HES6, FTCD, HSD3B7, RORA, USP27X, DCAF12L1, CPNE7, IFT57, ZNRF2, CIDEA, EME1, PFAS, IRX1, MT-ND4L, KDR, CDC42EP4, VEGFB, SEMA6D, SELL, ACTA2, CETP, ACBD7, ASB7, TEX9, GLIPR1, C17orf107, GGT5, CIART, ATXN7, CPXM2, LRRC32, HMGB1, COMTD1, FADS1, ZC3H12A, RAB20, ATOH8, FASN, DERPC, FOS, FAM20C, ZNF138, PCDHB5, HOXB13, MAP3K2, KANK3, SLF1, DTL, ICAM4, CNOT7, TMEM117, RGS5, H2BC8, SCGB3A1, GSDMD, GLRB, EBF1, ARMCX2, TUBB, MAP3K20, IPMK, B3GALT4, LOXL1, GALNT18, SH3BP1, SMS, OTUD7A, TMEM158, ZYG11A, MYLK, IER5L, CRACR2B, NDRG1, SHCBP1, PRXL2A, KRT8, PHF19, PCDHA7, IL33, EGFLAM, PABPC4L, SRRM3, CYGB, GRIA1, SLC2A12, ALX1, HMMR, ETV4, NAP1L3, CLDN6, NCR3LG1, LRRC4, C3AR1, NAXE, SNED1, HAND2, CMKLR1, TMEM140, NYNRIN, DPP4, CDC50B, GPR37, NTN4, UNC5B, SNRPF, C8orf88, CEBPB, HERPUD1, MRC1, FBXO43, OLA1, NET1, FOXRED2, ELFN2, TTF2, LUM, PRR5, FBLN2, ALPL, FAM216A, CXCL16, RGL1, SLC7A5, CENPL, CEP20, IRAG1, ZNF135, IFI6, WDR76, CYSLTR2, GJA3, KLF5, EXOSC9, STEAP1, GPM6B, CYP2D7, DPH5, ST8SIA2, SLC29A2, ADAMTS3, LRRC17, C4orf46, SERPING1, PCDH11X, ANKEF1, ZNF587B, NUP37, CEP126, MTURN, FCGRT, MNS1, CTSA, TRO, RPS4X, ANGPTL4, TMEM35A, MGP, HMGN2, PHLDB1, TAFA5, TEDC2, BCL2L12, PARPBP, GNPTG, SAV1, CD37, SLC26A11, DENND6B, SLC6A4, PPM1D, RRAD, MTHFD1L, CD24, ADAMTS18, BCCIP, CD68, CCNF, SESN2, PLEKHH2, STX11, SLC16A9, GEM, LHFPL2, OSBPL10, CCDC80, FAM167A, INKA2, DDX11, ATP2B1, KCNMB3, CDCA4, ZNFX1, FRMPD2, HELLS, LRG1, CACHD1, AVPI1, SYT17, CCL23, DAAM2, HLX, P2RY2, EPCIP, TRIM58, MYOCD, CYREN, GDF3, ARHGAP26, ACP5, FOXM1, TTC27, COL1A2, CD83, SELENOP, BNC1, NAA15, NDC1, ADM5, PTPRF, RTN4RL1, FAM110A, TXNIP, FAS, CDH4, RGS20, GRIK4, PLA2G4A, IDI1, C9orf43, UPP1, FAXDC2, NBN, FANCD2, EMILIN2, SNRK, PLA2G6, CNTRL, CFI, ITPKB, CDH11, HS6ST3, HMGB2, GRAMD4, NR4A1, HOMER3, CYP3A5, CREB3L1, HMGN5, DEPDC1, S1PR2, AUNIP, NOSTRIN, EPHB1, DSG2, LRR1, DCLK1, CDC20, SDC2, SERTAD1, RINL, PCDH10, CIITA, ADGRA2, OXTR, CHEK2, IQCJ-SCHIP1, ABCC4, HTATIP2, MICAL1, ADM2, DBF4, CUBN, B3GNT7, ZFP64, SLFN11, ZFP69, CCN2, CFAP92, INTS6L, MAGEA4, H2BC9, ACCS, SLFN14, C17orf67, GAL3ST4, RASL10A, CHAF1A, GPC2, CFAP20DC, CTSG, MCM6, WDR12, SMC6, GOLGA8H, LRRC8E, KIF14, MAGI1, ASAH1, NPTX1, WNT5A, PLPP7, PDGFC, SOX9, EGR1, COL13A1, SDHAF3, CBX7, EXOC3L2, SAAL1, SPOCK1, NPHP1, TMEM86A, COL6A3, PFN2, PDZD2, IDUA, ZNF483, CD74, LHX6, FUCA1, ARL4D, ZNF569, ROBO4, CDC42BPG, ZCCHC14, CD22, HOXD1, TTC39A, AFAP1L2, ASPHD1, SLC66A1, ROM1, EFEMP1, ABCG1, ATL1, CATSPERH, CCN1, MVD, DYRK3, NOCT, TTC9, NFATC4, ID1, IRX5, ZNF253, PPIH, TXNRD2, PCK2, ERCC6L, ZNF711, ZNF286A, ADGRB2, TEX15, MKKS, RPSA, GINS1, NCAM1, CWF19L1, TFAP2C, TBX2, DMC1, KDM4D, MCM2, VCL, DEK, CHST7, PCSK6, RPS23, CENPF, GXYLT2, ENPP1, ARHGAP10, TMEM163, PCDHA6, LASP1NB, TPM2, SMIM3, NSUN5, DAPK2, ABTB3, INSR, LBX2, PCDH19, POLE2, IGFBP3, NOL3, CTSD, SH3KBP1, RFC3, KIF15, ADRA2A, USP51, CENPW, RPL36A, CCNA2, ZMYND15, LIPH, PLA2R1, FAM107B, DIRAS3, STON1, ADAMTS1, CLDN1, LIPA, RHPN1, RPS8, PIK3CB, RHBDF2, TAF9B, TENT5A, BTN3A3, FAM86B2, KCTD16, CGNL1, MYRF, FNDC10, SLAIN1, TMEFF1, SPC25, MYRIP, MAP7D2, MASTL, SQSTM1, DOCK2, C3orf70, CLGN, ACSL5, RGS6, ZIC5, RFC5, ITGA4, CHRDL1, RAB15, ARHGAP24, KCNN3, RARB, GRB14, PHOSPHO1, DAGLA, MID1IP1, LITAF, ALDH3B1, LGALS3BP, LMNTD2, BUB1B, RGPD2, GLCE, MAST3, EGR3, MADCAM1, SNAI2, NRK, ZMYM1, LRRK1, FNIP1, ZNF185, TRPC4, ATAD2, BEX1, ADSS1, TRIL, ZNF503, SIRPA, CYP7B1, CDKN2C, GATA5, ZNF736, FBXO5, TMPO, PM20D2, C9orf40, CXCL3, TBX3, MMP17, TNFSF13, FOLH1, F2RL2, ANOS1, COL6A2, FOXL2, DNAH17, MCM3, LFNG, LHX1, PLEKHG4, KIF22, SETBP1, UNC5C, ADAMTS2, HMGA1, PDE1A, LMTK1, PALS2, TNC, TM6SF1, SLC27A1, DRC11, SYNM, OIT3, IL4I1, CCDC68, MCTP1, CDK14, ZNF273, KIF18B, VTN, SCD, DLX1, CHPF, SHC2, KNTC1, LRRTM2, TRPM4, SIX4, PRR11, ANKRD9, PAICS, KLK6, ANPEP, TUBD1, MFSD6, DOCK10, ZFPM2, H2AZ1, PSAT1, TPST2, CTSC, FAR2, SKA1, TMEM37, LDHA, MSX1, APOL6, BHLHE41, PROM1, NPL, KIF18A, MICAL2, BLM, H2BC5, C21orf58, ZGRF1, TSPAN10, ABRAXAS1, MCM10, MAN1C1, KDSR, TNFSF9, CEP290, COL15A1, KLHL29, ITGA1, IKBKE, GJB7, DUSP1, C6orf132, APOL3, CDKN2B, BMP4, SHISA3, C8orf48, ZNF486, CLU, EMILIN1, CLDN11, TNS1, NLRC5, CTSS, BMX, NPM3, NFE2L3, FLNC, BRME1, TDRD10, TIAM1, GBGT1, SACK1D, SNAPC1, MRAP2, F2RL1, GAB3, RPGRIP1L, CAPN11, SCAPER, KIAA0040, MMP15, SPINT1, POC1A, BCL3, TNFAIP2, PUS7, NKX2-3, MDM2, TMEM187, NPC1, TEDC1, PIP5KL1, ELOVL4, AKAP12, FARSB, SALL2, MN1, RCAN2, EPHB6, CDH23, FGF13, GZF1, CCDC8, NPC2, GLMP, NEGR1, SOX8, HMGXB3, TUBA8, SLC4A11, MXRA5, CHMP4C, SEMA3C, IL33R, PCDHGA3, CDCA5, HIC1, PDE7A, CLSTN3, PNMA8B, DBF4B, KLF13, KCNB2, PRRT2, RPP25, GIMAP5, MND1, MZT1, ADAMTSL1, EEIG1, TSHZ1, LDLRAD4, ARRB2, CHAF1B, GYG2, ZNF300, ANK2, SLC23A2, IFIT3, KCNC4, AMOT, VEPH1, B2M, WNT5B, RAPGEF5, TLCD4, MT-ND2, KCNAB1, HSBP1L1, PAPLN, EXOSC2, CSRNP3, DNAJC9, TENM4, FAP, MEIS3, EFNA5, TMEM67, CAMK2N1, CC2D1B, SQLE, NEFM, RFWD3, GAREM2, HOXA4, SOX18, JAK3, FBLL1, NDC80, TSC22D2, DHCR7, AXL, CCNB2, CAMK1D, ARHGAP25, TUBA1B, POC5, GNG2, SYNPO, NDRG2, HROB, DKK2, STEAP1B, PPAT, PSRC1, ADAM12, SLC35F2, PCSK1, SLC30A1, PCDH18, USP1, KLF8, ZNF429, SMAD7, ARSJ, PROS1, SEMA3E, CTNS, FZD2, VAT1L, RPS17, GTF2H2, GGH, H4C8, PIF1, TNFAIP3, TIGD2, HLA-A, ANKRD12, TMEM273, ALCAM, SPTBN2, MGMT, SLIT2, VRK1, SLC18B1, SLC45A3, TMEM131L, TMEM26, TINAGL1, ERVFRD-1, AGMO, LRATD1, CCNJ, MAMDC2, WWC1, SEMA7A, CPA4, SSC5D, APAF1, ICAM1, DDIT4, RPL39L, BORA, NCALD, ST6GALNAC2, SLC12A8, PMAIP1, IL27RA, NENF, LYNX1, DNAAF11, LRP4, RAD18, FOXF1, TRIML2, CHTF18, PLAAT1, BMAL2, BASP1, PELI1, CENPN, FBXW7, ZNF420, OLFM2, NINJ1, SLC18A3, RPL23A, RHOU, EDN1, CHAC2, PBK, PPIL1, EIF2S3, CAVIN2, TNFRSF14, HOXB9, MUC4, EEPD1, SDK1, DENND2C, SLC25A35, PIM1, TIPE3, CH25H, HSD17B14, RAB6D, EPHX1, RCN1, RAB3B, COL27A1, CLEC4M, ZNF732, BARD1, ITGB3BP, ANKDD1A, FMNL2, HAUS8, MRC2, SUV39H1, DRC4, SLC16A2, ZNF416, LIN7A, NRGN, CIT, ARHGDIG, RPS24, FAM78A, MAL2, TPD52, CENPI, HOXB8, E2F8, HAUS6, COL21A1, PLEKHO1, SIX2, ZNF726, CLK4, ARL4C, FAM110B, TACC3, CENPO, COQ3, WNT4, HERC5, MEOX2, MAPK13, ACSM3, ASIC1, LIF, NCAPG2, TRAF1, ESPL1, SH3TC1, DNA2, KCTD7, GPM6A, CADM4, BCL2L11, ESCO2, DIPK2B, MGST1, BBC3, RAPGEF3, STARD9, ADRA2B, HSD17B7, TRIM67, DPPA4, CHCHD2, PARD3B, ZNF267, CCDC3, USP36, MYO7A, KNL1, EPB41L4B, NEFL, EFCAB5, ARC, SASS6, WDR72, CDON, RPSA2, PIP4K2C, PLCB4, GRID2, FNDC3B, CENPU, NUDT6, F2RL3, WTIP, PLD6, HMOX1, RAP1GAP, ADCY1, KIF2A, KLHL24, TCP11L2, OLFML2B, ZNF578, QNG1, FEN1, EREG, COL3A1, HSPA2, MPZL2, F3, ZCCHC2, PHLDA3, PCDHGB4, PAX6, ZNF100, NR1H3, BEST1, IFI27L2, PRDM1, RPS6KA1, ENTREP2, IGDCC3, ITLN1, PLCG2, LRRC69, CASK, ASF1B, GRAP, ZSWIM5, PCDHB7, PFKFB2, RELB, SOX4, KDM7A, WNK4, VCAM1, NCAPD2, APOO, RAB3IP, RPL4, CNN1, FIGNL2, GEN1, LOXL3, PLEKHA6, HLA-C, HK2, JMJD1C, LIMS2, NRCAM, SFRP2, NCAPG, TIMP4, APOE, ESR2, PRRX1, LRIG1, ACOT9, EHBP1L1, PIMREG, PERP, SORD, KLF15, GMDS, EGR4, BIRC3, SPATA2L, FBLN7, ERICH2, PLAAT3, NPB, EPSTI1, MAFF, ACSM2A, CACNG8, RMI2, ZFYVE21, PROX1, LPL, CALCRL, SEC14L6, MLYCD, SIPA1L2, BRCA2, THSD7B, ZNF816, OTX2, HPN, PROCR, TMEM184A, ADAMTS7, HDAC9, GDF7, KLF4, NATD1, BMPER, NAB1, MMP2, PLPP2, GAS2L3, ZWINT, DPP7, WDHD1, NUCKS1, CCND2, ACOX2, ANKRD1, PTPRR, ZNF311, CDCA3, UBE2C, DNHD1, NAA38, RAB3IL1, MYCBP, TRAIP, CADM3, BRINP1, P2RX7, STAB2, MCM5, PHYH, OAS3, TSC22D1, GTF2H2C, KALRN, CXCL2, SKA2, PNPT1, TK1, RPL23, CST3, MCOLN1, ZNF844, MAMLD1, IGFBP4, LIAS, MAD2L1, SPRY4, IRAK2, PCDHB3, ID4, COLEC10, NR1D2, GPR17, KRT80, GLIS2, ZNF391, SLC25A10, HES2, CAPS2, BMP2, CMSS1, ARHGAP40, H2AC6, CDCA7, IFIH1, CSAD, LCN9, HECA, SMC2, PPP1R1C, IGFBP6, TMSB4X, ERC2, GIMAP7, CCDC34, SLC67A1, TATDN1, MLPH, PKN3, RGS11, CYTH1, SNX8, UBTD1, BMPR1B, TBPL1, SDE2, SV2A, SOCS3, FSTL5, CDKN2A, SLC6A1, IER5, EDEM1, PRPS2, SMIM39, LGMN, NFATC2, DSE, TICRR, SLC16A6, PAG1, JDP2, IL7R, SACK1H, POTEE, LAMB1, TMTC1, ZNF585B, TMEM123, H2BC12, ADGRL3, PTPRG, ZNF226, ENAH, TWIST1, ARSL, NUAK2, VAC14, KIF24, IQGAP3, PCDH7, PTGER3, HLA-B, NEIL3, CDC37L1, NAPRT, POPDC3, NPIPB2, R3HDM1, SLC16A8, RCC1, RRM2, NUP107, SLC35D4, HSD17B2, GDF15, RENBP, TRIM59, DDIT3, PITPNM2, ITGB5, MOB3C, ZBED8, BCOR, CTSH, RNF144B, RFC4, GIPC3, DNASE2, NCAM2, DCLK2, FCN3, HMGCS1, INHBA, RFLNB, WDR81, PFKFB3, ZIC2, LCAT, SYT7, HOOK2, KCND2, CENPS, POPDC1, IFI30, NFKBIE, CCL16, GPR162, HPSE, GRHL1, PNMA8A, HSPA12B, DSN1, CDKN1A, NPR2, TRIM4, GOLPH3L, GPRC5B, ERP27, DTX3, ADAMTS15, TPM1, GRN, KLHL13, ARHGAP11A, CDCA2, HLA-DPA1, C1RL, EBI3, GSTCD, PLEKHG3, SLC17A9, ALG14, GCH1, RPH3AL, TSPAN4, GIMAP6, CDC25C, LRRC4B, CCDC9, E2F2, RNF207, SUCNR1, SEMA4D, AHNAK2, PDE4A, ATF3, CDC6, APOBEC3G, ZNF562, CCL14, ZNF714, FOXC2, GPRC5A, MRPL48, POLA2, EXO1, CAPN14, GCOM1, ACACB, CYTL1, L1CAM, XKR4, CFAP69, SUSD5, CHST6, FAM167B, LAMC3, SORBS2, OMG, PKP2, GTSE1, FOSL2, NES, CRYBG1, SH2B2, TBC1D8, TRAF5, MLLT3, JADE1, PAFAH2, NALF2, RELT, CAMKK1, ARHGEF19, B4GALNT4, MGAT5B, TRIM56, GNG7, NTNG1, PDK4, SIK1, ABCA8, FBXO16, SIGLEC7, ATP8B1, H2BC4, SERPINE1, HYLS1, SLC38A5, MME, MRNIP, LY6K, BCAR3, RASD1, KCNJ15, DEPDC1B, ABI3BP, UHRF1, CPEB2, CENPQ, FHOD3, ZNF93, AMPH, SEMA6A, SGMS2, LRRN4, CTHRC1, AJM1, CXADR, ELFN1, RAI14, NACAD, NFKBID, IGF1, P2RX4, ABCA7, TIAM2, CENPH, S100A10, MXD3, RPS27, RPS3A, CD200, LRP2BP, CHRNA7, RNF122, LRMDA, ADAD2, ESM1, LAMA4, PLEKHO2, RACGAP1, SACK1G, STYK1, RBP1, LAPTM4B, KIAA0930, CSF1, DOC2B, TOX, HNRNPA1, COL5A3, GPSM2, CCL20, PEX3, KCNIP1, NLGN1, ADGRE5, NEU1, EHD3, NAALADL2, LYPD6, ARL11, EDIL3, DNAJC22, NUF2, ZNF654, CRLF1, ALKAL2, AFF2, SAMSN1, H3C10, BEND4, ZNF680, HAPLN2, MAFB, ZNF695, TXNDC5, SH3BP5, MECOM, TNFRSF4, TRIM47, RMI1, PXK, GJD3, STK33, AP5B1, TMIGD3, C12orf56, BRI3BP, AK5, AHR, FOXL2NB, RPL21, INSIG1, CDCA8, HMCN1, PSMB8, UBE2L6, FNDC11, ZFYVE28, ZDHHC23, CALHM4, NEK2, CENPA, FMN2, ARSA, ZDHHC1, MORF4L2, TAF4B, SEMA3B, PSMB9, ATP8A1, UBD, EEF1B2, PAPPA, PLOD2, FAM241A, SRC, CFAP44, NEURL1B, ZNF764, DNAJB4, DENND2A, DNASE1L3, CHAC1, TIPARP, ENTPD1, CDHR1, CEACAM1, TCIM, TMOD1, CRACR2A, NUP210, ERBB2, FRMD5, SYT16, EZH2, LOC728392, MAP3K8, LMNB1, SIGLEC9, TBX15, CPVL, TENT5C, MCF2L, DENND3, HEPH, TIMELESS, SLC6A6, PDGFA, DNER, FSTL3, GFOD1, CCNA1, PLPBP, TIMCC, EFNB1, STARD4, SLC8A3, SLC44A2, MKI67, NEBL, LDLR, IGF2R, LAMP3, GSE1, PRR29, SS18L1, BAALC, CIP2A, CD36, PRCD, BCL6B, ITPRIPL2, LCP2, HTR1B, TNFSF15, MLLT11, SORL1, NPR3, CDC45, JPH4, ASPM, HTR2B, POGLUT3, TTF1, CASKIN2, LOX, NID2, ANKRD13B, SV2B, GPR83, CD300LG, NPR1, CENPK, FAM199X, PPA1, FOSL1, PAMR1, ADAMTSL3, KIF11, MYBL2, SEMA5B, TIMP3, AURKA, ZNF699, CACNG6, POLR1E, HTRA3, TIPIN, TPPP, ARHGAP45, PCDHGA7, RCAN1, GP1BB, CLSPN, FLCN, ITPRIP, MNT, AFF3, EMID1, CENPE, LAYN, ARSG, FZD7, ETS2, RNF152, SPNS1, CLDN5, CTSK, SLC22A5, ZNF469, ANKRD53, SEMA4A, PER3, ABLIM2, TSHZ3, TCN2, CHEK1, GFRA1, TBL1X, ANLN, CCNE1, CD248, FIGNL1, DGKE, RIPOR1, DCLRE1A, TAMALIN, NOG, GHR, CPM, DSP, LYN, AP5Z1, ITLN2, BEND5, YEATS4, SLC31A2, FLNA, SKA3, POLA1, ADAM28, SRPK1, RNF125, PRIM1, DLGAP5, KIF2C, HTR1D, CCN4, MCM8, LAMA3, TM7SF2, MYLK2, NAV2, PDE2A, PRRT1, LIPE, NUSAP1, LPIN2, MMRN1, ADGRA3, PRKG1, CPEB4, HASPIN, GALNT6, WARS1, AUTS2, TACSTD2, SPRED3, PCLAF, COL16A1, C1QTNF4, PLAGL1, HEXA, PPP1R15A, ADD2, ARHGEF39, SH2D4A, OAS2, TRPV4, KIF20B, MAFK, AKR1C1, TRAPPC2, HHIP, ZNF688, BDNF, ASPHD2, HTR7, CPQ, NUDT11, TLR6, BAIAP2, BRCA1, SLC9A9, RBL1, PELI3, RGL3, SPP1, ALDH4A1, ARHGAP11B, XIRP2, IRF6, ARHGDIB, ARRDC2, BMP5, MIPOL1, MNMIP1, TAP1, HACD1, C11orf71, HAPLN1, IMPDH2, VASN, GGT1, SMTN, ALPK2, TAPBPL, ZNF488, CFP, TNFSF4, TUBA1C, SLC1A1, EFHD1, TFEC, DUSP16, YAP1, TMEM100, RPP40, OAS1, MPHOSPH9, GLB1L2, ZWILCH, HES5, CFAP298-TCP10L, UAP1L1, SCARA3, MEGF10, SYNPR, ACSS3, CACFD1, MT-CO2, RARG, IL1R1, ELMO3, PARP2, ITPRIPL1, ATP1B1, MBOAT1, CEBPA, PER1, MORC4, NTSR1, BMF, SNURF, NUP35, AGMAT, ETV3, KCNJ2, APBB3, KCNH7, MPC1, SPRY2, FBL, HS6ST2, GPR68, ANGPTL2, TGFBI, ASH2L, LPIN3, SMN1, SHISA2, EFCC1, CCRL2, JMJD7, ALDH1B1, IL32, NCOA7, CMKLR2, SLC22A4, PLPPR3, STXBP2, PKMYT1, GCHFR, CELSR2, LNX2, NKX3-1, CSPG4, CLEC12B, SCN5A, FKBP11, ZNF597, ACTG2, OPLAH, GPRIN3, APC2, ALDH1A1, BTK, GDF6, GLDC, KLF11, LRRC75B, DLX2, ARHGAP27, NHSL3, PCDHB15, IFITM10, RAD54B, TPX2, LEPR, GATA2, ETV1, RPL27, KNSTRN, CALHM5, B3GAT1, PCDHGB5, MYZAP, NKX2-5, KIF23, SRGN, SLC12A7, GUCY1A2, DUSP2, TRIM62, SPON1, FANCI, INSIG2, YPEL3, CDK20, RRAS2, LGALS9, MGARP, TMSB15A, ITPKC, SLC2A1, MOV10L1, COL1A1, ARID5A, CALHM2, RNF41, WDR97, MACIR, CDT1, KCNQ5, PAQR5, SMPD3, GALNT15, SPC24, ADRB2, IFIT2, MYO15B, CFC1, RGPD4, DHFR, RNF144A, LY96, VWCE, SLCO1A2, PLBD1, EPAS1, CEP295, WRAP53, KLK10, XRCC2, FAM221A, MAFG, INCENP, SNCA, NHLH2, HS3ST3B1, APOBEC3B, ZNF571, TNFRSF10D, NFKBIZ, RRM1, IRF7, COL6A1, RALGPS1, RGS9, RFX8, ABHD6, FEV, KIF19, NKX2-6, NAB2, PCDHA5, ZNF492, PLXNA4, ZNF605, STEAP2, ZNF501, PRKCQ, RAD54L, BTG2, GABRE, SORT1, MSMP, BUB1, PLK1, GABBR2, SMAD6, MIDEAS, MIS18A, KRT19, NAP1L2, SHANK3, MXRA8, ZNF519, ADHFE1, MCM4, CDC42EP3, MRPL3, LRFN5, THBS2, GAL, FIRRM, RASGRF1, DDB2, KAZALD1, SLC46A3, KL, ZIK1, PPFIBP2, SLC4A4, LTBP4, ZNF530, PAK1, GREM1, APLNR, SCUBE3, SGO2, FAM124B, MAF, MAN1A1, SLC7A8, CCDC69, CYP46A1, ZFP37, G2E3, ECT2, PLXDC2, CYP26B1, PPP1R13B, PSMC3IP, PABPC5, FANCA, KITLG, ZNF215, STIL, CLEC1B, TRIB3, JPH1, ZFP3, RAD51AP1, OSGIN1, TRIM71, ALDH6A1, CPS1, C18orf54, GRIN2D, REEP2, ZNF345, EGR2, SCN4A, EVA1A, GBX2, RNASE10, SGK1, PKD1L1, PIK3R1, EFS, LTBR, ITGB8, ASRGL1, CCDC138, TNFSF18, KLF7, RPL36A-HNRNPH2, ANKRD37, CCL28, TOP2A, MASP1, HNRNPA1L3, ZSCAN31, ALG10B, SKIL, CXCL8, RNASEH2A, CDKN3, NFKB2, GPC4, ARFGEF3, RIPK3, CNST, CCBE1, MROH1, SH2D3A, CXCL1, AJUBA, NSD2, HERC6, RHBDL1, KAT2B, DDR2, NINJ2, UACA, HJURP, CDCP1, DLK1, RBKS, RIMBP3, MBP, SERTAD4, COL25A1, CCDC181, RTL5, PRIM2, PTTG1, GJA5, TOLLIP, ADAT3, MTFR2, PTPRU, ATAD5, TNFRSF19, ALPK3, RAI2, TMEM54, LGR4, RNASEH2B, C1QTNF3, ADGRG1, ENPP2, EID2B, CRTAC1, CCDC15, ADAP2, PRICKLE2, FGFR3, CXCR4, SPAG5, GPNMB, ENOX1, POMK, AMDHD2, FBP1, HAVCR2, ENPP4, DACT1, ADAMTS12, VCAN, DIAPH3, MTERF3, E2F1, PNPLA2, TSKU, KLHL4, ANKRD18B, PDE3A, TUBB4B, IPPK, MAP3K6, DCLRE1B, SREBF1, STK17B, TGFB1I1, TNFRSF21, ECM1, INSYN2B, LIN9, MMP28, ORAI1, AGPAT2, OBI1, ALKBH3, OTULINL, MYC, COPZ2, CDC7, ERI1, SPDL1, EPOR, PLK4, SLC49A3, KIF17, BTBD19, TMEM231, IVNS1ABP, DUSP10, LBH, HACD4, SSH1, NTM, ITM2C, RNF24, NME1, RUNX1T1, SMO, TPP1, CMPK2, BST2, SHTN1, CEBPD, TENT5B, FOXP1, TGFB2, CDK1, PJA1, CCL2, DOCK3, CA11, PDSS1, ZNF233, NFATC1, TBXA2R, ARHGEF4, FANCG, P2RY6, H1-2, RPS13, IL1A, RIPK2, IL6, KDM3A, TBC1D32, PTPRN2, TMEM237, KCNJ12, TBX1, PIK3CG, TROAP, PGF, SGSM1, TAP2, LMO2, LGALS3, GLIPR2, DUSP8, CDCA7L, TRIP13, TEAD3, PNPO, ATG16L2, MOAP1, DGKD, RGCC, SPAG1, ID2, CRYAB, WDR86, SHC3, FOXC1, IL31RA, NKAPL, TIMM21, OSBP2, PDGFRB, ADM, CNKSR3, VWA1, WDR62, FBXO33, ZIC1, PLK3, ZFP36, KIF4A, HOXB5, SELE, PRR16, ERLIN1, CHRFAM7A, ST8SIA6, PROSER2, SPATS2, PKNOX2, EIF4EBP1, RBP7, ROBO3, RRAGD, ORC1, ATP6V0A1, C5orf34, PNPLA4, IFITM1, ZSCAN9, FOXD1, ZNF883, ACKR3, ANKRD35, VIPR1, DYNLT4, TNFRSF11A, BRSK2, PRKAA2, SOX7, KIF21A, APOLD1, MELK, CD82, FSD1, SOBP, SLC16A13, PDE10A, NUDT4, AURKB, CCL8, RECQL4, LMNB2, JAM2, FBXO39, RPS12, SMC4, LRP1, HMBS, C11orf96, FRMD4A, AQP5, NXPH2, DNMT3B, STRA6, LLGL2, YTHDC2, MYORG, C17orf58, PCDH17, H2AC25, COL8A1, DBNDD2, CTSV, PPP1R12B, TP53INP1, POLD1, SPAG9, ST6GAL2, CLCN7, PCDHB8, ZNF850, CRHBP, ZFHX4, LY75, DDIAS, ARHGEF16, NOTCH2, GINS2, NFKBIA, RPLP0, CELSR1, NRXN3, AMH, PAPSS1, ZNF750, KCTD6, ZBTB16, CRYL1, KPNA2, TRIM55, DNAAF4, CSRP2, WDR3, MFAP2, NCKAP5, IFIT5, TET1, RNF182, NUDT1, MPP4, AHRR, POSTN, STX1A, BIRC5, CCDC85A, TTLL4, PPP1R3F, PITX2, GCFC2, TMEM53, INAFM1, HSPA1A, ZBTB21, KLHL21, DACT3, KREMEN1, GINS3, REEP1, TCF19, HES1, BCL2, CDH2, FABP3, VSIR, HEG1, UBA7, BRIP1, GPX3, FXYD6, DSCC1, SERPINE2
